Gene lists read by software from the paper's tables and supplementary files (Rummagene). Names were converted to human gene symbols, whatever the organism studied; row order is not kept.

Genes (6): ADA PNP CD40LG DNMT3B BTK STAT1
Column: fimmu-06-00216.nxml--Gene
Caption: Table **1**  Summary of specific PIDs reported in association with PMLWAS, WIPF11VariousCD40LGDOCK8, STAT3, TYK2, STK3DNMT3BADARAG1, MST1, LCK, ITKBTKPNPSTAT1

Paper: PMC4426763
